Paper: PMC12750907
Gene lists read by software from the paper's tables and supplementary files (Rummagene). Names were converted to human gene symbols, whatever the organism studied; row order is not kept.

Column: 12964_2025_Article_2546.nxml-Table_1-Chemokine
Genes (11): CXCL6, CXCL5, CXCL8, CXCL2, PPBP, CXCL12, CXCL10, PF4, CCL1, CXCL1, CXCL3

Column: 12964_2025_2546_MOESM1_ESM.docx-0-Target
Genes (17): CCR10, CXCR2, CXCR4, CCR2, CXCR6, CXCR3, CCR7, CCR1, CCR9, CCR5, ACKR3, CCR3, CCR4, CXCR5, CCR6, CCR8, CXCR1
